Source: Rummagene, which extracts columns of genes from supplementary tables. Genes are given as human symbols even where the study used another organism, and not in the table's order.

Genes (5): ABL1 BRAF EGFR MYC PML
Column: v1.xml-Table_1-TargetProtein_s

Paper: PMC4201505
